Paper: PMC7873580
Source: Rummagene, which extracts columns of genes from supplementary tables. Genes are given as human symbols even where the study used another organism, and not in the table's order.

Column: main.nxml--Primers_used_for_real-time_PCR
Caption: (target/GAPDH) = 2(Ct (GAPDH)- Ct (target)). Primers used for real-time PCR are listed in **Table 1**  Sequence of primers for real-time PCRTarget geneMMP2MMP3MMP9MMP13TIMP2MT1-MMPGAPDH
Genes (6): TIMP2, MMP9, MMP14, MMP3, GAPDH, MMP2
